Paper: PMC7351580
Gene lists read by software from the paper's tables and supplementary files (Rummagene). Names were converted to human gene symbols, whatever the organism studied; row order is not kept.

Column: 978-3-030-51156-2_Chapter_38.nxml--Criteria
Caption: of criteria and calculated the weight of the criteria (Wcriteria) is presented in Table **4**  The result matrix of criteriaC1C2C3C4C5C6C7C8
Genes (6): C2, C3, C4A, C5, C6, C7
